Paper: PMC3596412
Gene lists read by software from the paper's tables and supplementary files (Rummagene). Names were converted to human gene symbols, whatever the organism studied; row order is not kept.

Column: pone.0058199.pdf-1-CD_antigens
Genes (13): B3GAT1, C3, C4A, CD2, CD28, CD4, CD5, CD52, CD7, CD8A, CEACAM6, FAS, NCAM1
